Gene lists read by software from the paper's tables and supplementary files (Rummagene). Names were converted to human gene symbols, whatever the organism studied; row order is not kept.

Genes (18): TRPC6, FAT1, PAX2, BRAF, WT1, COL4A4, SMARCAL1, MIF, LAMC2, DEFA4, APOE, PODXL, CFB, KANK1, COQ5, GC, NUP133, NEIL1
Column: Table1.xlsx-Table_S1-ABCB1

Genes (18): COL4A5, FDX2, KANK2, GLA, COQ6, NUP160, NEK8, SPRY2, XPO5, APOL1, MMACHC, CFH, C3, PTPRO, PAX6, LCAT, DGKE, TSC2
Column: Table1.xlsx-Table_S1-ACTN4

Genes (18): SYNPO, REN, FDXR, NEU1, APTX, CFHR1, MME, TTC21B, COL4A6, ZMPSTE24, LMNA, PDSS1, KANK4, COQ7, CARD8, GSN, NUP205, DLC1
Column: Table1.xlsx-Table_S1-ALDH3A1

Genes (17): COQ8A, TBC1D8B, ARHGAP24, PDSS2, KIRREL1, SAA1, CFHR3, TTR, FGA, LMX1B, COQ10A, ZNF543, NPHP3, DSTYK, INF2, CD151, NUP85
Column: Table1.xlsx-Table_S1-ALG1

Genes (17): COQ10B, COQ8B, LYZ, CD2AP, ITGA3, E2F3, CFHR5, NUP93, NPHP4, ARHGDIA, UMOD, PEX1, MYCT1, SCARB2, LAGE3, FLG, THSD7A
Column: Table1.xlsx-Table_S1-ALG13

Genes (16): COQ9, MYH9, TNS2, COQ2, PLA2R1, EMP2, LAMA5, NPHS1, FN1, MAFB, CD44, ITGB4, CFI, SGPL1, VPS33A, AVIL
Column: Table1.xlsx-Table_S1-ANKFY1

Genes (17): OCRL, CD46, COQ3, MYO1E, NPHS2, MAGI2, ITSN1, LAMB2, SLC17A5, B2M, WDR4, CRB2, PLCE1, EPAS1, G6PC1, TP53RK, CLCN5
Column: Table1.xlsx-Table_S1-ANLN

Genes (17): CUBN, ITSN2, COQ4, PMM2, WDR73, TPRKB, NUP107, ETFDH, MEFV, NARS2, GAPVD1, BDNF, CDK20, OSGEP, LAMB3, COL4A3, SLC35A2
Column: Table1.xlsx-Table_S1-APOA1

Paper: PMC12187779
